Gene lists read by software from the paper's tables and supplementary files (Rummagene). Names were converted to human gene symbols, whatever the organism studied; row order is not kept.

Genes (8): BGN CAMK2N1 FAP IFITM2 ITGA5 PLOD3 THY1 TIMP1
Column: 41420_2022_1103_MOESM1_ESM.xlsx-Fig_1C-N87
Caption: Original Data File

Genes (6): ACTB BCL2 CCND1 MMP3 MMP9 PCNA
Column: 41420_2022_1103_MOESM1_ESM.xlsx-Fig_5F-N87; 41420_2022_1103_MOESM1_ESM.xlsx-Fig_5F-Unnamed_4
Caption: Original Data File

Genes (6): ACTB FOXO1 FOXO3 FOXO4 FOXO6 PLOD3
Column: 41420_2022_1103_MOESM1_ESM.xlsx-Fig_6B-N87R; 41420_2022_1103_MOESM1_ESM.xlsx-Fig_6B-SNU216R; 41420_2022_1103_MOESM1_ESM.xlsx-Fig_6B-Clinical
Caption: Original Data File

Paper: PMC9283410
